Source: Rummagene, which extracts columns of genes from supplementary tables. Genes are given as human symbols even where the study used another organism, and not in the table's order.

Genes (12): IL6 NUDT5 IL1B ACTB IL10 PHGDH OARD1 IL23A PSAT1 PARG PSPH ADPRS
Column: mmc1.docx-0-GENE

Paper: PMC11103932
